Source: Rummagene, which extracts columns of genes from supplementary tables. Genes are given as human symbols even where the study used another organism, and not in the table's order.

Genes (1174): AARS1, AASDHPPT, ABCF1, ABLIM1, ACO2, ACSL1, ACTB, ACTBL2, ACTC1, ACTG1, ACTN1, ACTN2, ACTN4, ACTR3, ADAMTS1, ADAMTS15, ADAMTS19, ADAMTS9, ADAMTSL4, ADPRHL1, AEBP1, AFDN, AFG3L2, AGFG1, AGRN, AHCY, AHNAK, AHSG, AIFM1, AIMP1, AIMP2, AIP, AK1, AKAP12, ALB, ALDH9A1, ALDOA, ALPK3, ALYREF, ANK3, ANKHD1, ANKRD1, ANP32A, ANP32B, ANP32E, ANXA1, ANXA2, ANXA3, ANXA5, ANXA6, ANXA7, AP3B1, AP3D1, AP3S1, APEX1, APLP2, APOA1, APOC3, APOE, APOM, ARF5, ARFGAP1, ARFGAP2, ARFGAP3, ARGLU1, ARHGAP1, ARHGDIA, ARHGEF2, ARL1, ARL6IP4, ARMCX2, ARPC2, ARPC3, ATG3, ATP1A1, ATP1B1, ATP2A2, ATP5F1A, ATP5F1B, ATP5F1C, ATP5IF1, ATP5PB, ATP5PD, ATP5PF, ATP5PO, ATXN10, BAG3, BANF1, BAX, BCL2L1, BCLAF1, BGN, BLVRA, BMPER, BOLA2B, BRD2, BRD9, BSG, BTF3, BUB3, BUD31, BZW2, C19orf33, C1QBP, C8orf33, CACYBP, CALD1, CALU, CAMK2D, CAND1, CANX, CAP2, CAPN1, CAPN2, CAPNS1, CAPZA1, CAPZA2, CAPZB, CASZ1, CAVIN1, CAVIN3, CBX3, CBX5, CC2D1A, CCAR2, CCDC124, CCDC141, CCDC8, CCDC80, CCDC9, CCN1, CCN2, CCT2, CCT3, CCT4, CCT5, CCT6A, CCT7, CCT8, CDC37, CDC42, CDC42EP4, CDC5L, CDH2, CDV3, CEBPZ, CENPV, CEP170, CFAP57, CFL1, CHAD, CHCHD3, CHLSN, CHMP4B, CHORDC1, CHTOP, CIRBP, CKAP4, CKAP5, CKB, CKM, CLIC1, CLINT1, CLTC, CLU, CMPK1, CNN1, CNN3, CNOT12, COL11A1, COL12A1, COL18A1, COL1A1, COL1A2, COL22A1, COL2A1, COL3A1, COL4A1, COL4A2, COL4A6, COL5A1, COL5A2, COL8A1, COPA, COPZ1, CORO1C, COX17, COX4I1, COX5A, COX5B, COX6B1, COX6C, CPEB3, CPEB4, CPNE1, CPSF6, CPXM2, CRIP2, CRYAB, CSE1L, CSNK1A1, CSNK2A2, CSNK2B, CSRP1, CSRP2, CSRP3, CTNNA1, CTNNA3, CTNNB1, CTNND1, CTPS1, CTTN, CYB5B, CYC1, DAB2IP, DARS1, DBN1, DBNL, DCAF10, DCD, DCTN2, DDB1, DDOST, DDX1, DDX17, DDX21, DDX23, DDX39B, DDX3X, DDX41, DDX42, DDX46, DDX5, DDX6, DEK, DES, DHX30, DHX57, DHX9, DIPK2A, DKC1, DLAT, DLST, DNAJA1, DNAJA2, DNAJB1, DNAJB4, DNAJB6, DNAJB9, DNAJC21, DNAJC9, DNM1L, DPYSL2, DPYSL3, DRG1, DSC1, DSG2, DSP, DSTN, DUSP3, DYNC1H1, EBNA1BP2, ECM1, ECPAS, EDC4, EDF1, EEF1A1, EEF1A2, EEF1B2, EEF1D, EEF1G, EEF2, EFTUD2, EGFL7, EHD1, EHD4, EIF2A, EIF2B1, EIF2B3, EIF2B4, EIF2B5, EIF2S1, EIF2S2, EIF2S3, EIF3A, EIF3D, EIF3E, EIF3H, EIF3I, EIF3K, EIF4A1, EIF4A3, EIF4B, EIF4E, EIF4G1, EIF4G2, EIF5, EIF5A, EIF5B, ELAVL1, EMILIN1, EMILIN2, ENO1, ENO3, ENY2, EPB41L3, EPB41L5, EPRS1, EPX, ERC1, ERH, ERLIN2, ERP29, ERP44, ESD, EWSR1, EXOC4, EXOC6B, EZR, F2, F5, FABP3, FARSB, FASN, FAU, FBL, FBLN1, FBN1, FBN2, FBXO45, FGF18, FGG, FHL2, FHOD3, FILIP1, FIP1L1, FKBP3, FLG, FLG2, FLII, FLNA, FLNC, FLOT1, FLOT2, FMNL2, FN1, FRG1, FSCN1, FTSJ3, FUBP1, FUBP3, FUS, FXR1, G3BP1, G3BP2, G6PD, GALK1, GALNTL5, GANAB, GAPDH, GAPVD1, GAR1, GATA4, GBE1, GCN1, GDF15, GDI2, GEMIN4, GFPT1, GIGYF2, GLG1, GLIPR2, GLMN, GNAI2, GNB1, GNB2, GPC1, GPC3, GPI, GRHPR, GSG1, GSN, GSPT1, GSTP1, GTF2F1, GTF2I, GTPBP4, GYG1, GYS1, H1-0, H1-10, H1-2, H1-3, H1-5, H3-7, HADHA, HADHB, HAPLN1, HARS1, HBA2, HDGFL3, HDLBP, HDX, HEBP1, HK1, HK2, HLTF, HMGA1, HMGA2, HMGB1, HMGB2, HMGB3, HMGN2, HMGN4, HNRNPA0, HNRNPA1, HNRNPA2B1, HNRNPA3, HNRNPAB, HNRNPC, HNRNPD, HNRNPDL, HNRNPF, HNRNPH1, HNRNPH2, HNRNPH3, HNRNPK, HNRNPL, HNRNPM, HNRNPR, HNRNPU, HNRNPUL1, HNRNPUL2, HP, HP1BP3, HRC, HRNR, HSP90AA1, HSP90AB1, HSP90B1, HSPA2, HSPA5, HSPA8, HSPA9, HSPB1, HSPB7, HSPB8, HSPD1, HSPE1, HSPG2, HSPH1, HTRA1, HUWE1, HYOU1, IARS1, IDH2, IGF2, IGF2BP1, IGF2BP2, IGF2BP3, IGFBP3, IGFBP4, IGFBP5, IGLL5, IL17B, ILF2, ILF3, ILK, IMMT, INHBE, IPO9, ITGB1, ITIH2, JPH2, JUP, KHDRBS1, KHSRP, KIF11, KIF2A, KIF5B, KPNA3, KPNA4, KPNB1, KPRP, KRAS, KRT1, KRT10, KRT14, KRT16, KRT18, KRT19, KRT2, KRT5, KRT6A, KRT6C, KRT77, KRT78, KRT8, KRT80, KRT9, KTN1, LAMA1, LAMA2, LAMA5, LAMB1, LAMB2, LAMC1, LAMTOR1, LARP1, LARP4, LARS1, LASP1, LDB3, LDHA, LDHB, LGALS1, LGALS8, LIN28A, LLGL2, LLPH, LMAN1, LMNA, LMNB1, LMNB2, LMO7, LMOD2, LONP1, LOXL2, LOXL4, LPL, LRP1, LRPPRC, LRRC47, LRRC59, LRRFIP1, LSM14A, LSM3, LSM4, LTBP1, LTF, LUC7L, LUC7L2, LUC7L3, LUZP1, LYAR, LYZ, MACF1, MACROH2A1, MACROH2A2, MAGED1, MAGED2, MAP1A, MAP1B, MAP4, MAP7D1, MAP9, MAPK1, MAPK14, MAPK1IP1L, MAPRE1, MARCHF7, MARCKS, MARCKSL1, MARK2, MARK3, MARS1, MATN2, MATR3, MCM3, MDH1, MDH2, MDK, MECP2, MED15, METAP2, MFAP2, MFF, MFGE8, MGST3, MIF, MLIP, MLLT11, MOB2, MORF4L2, MRTO4, MSN, MSRB3, MT-CO2, MTCH2, MTFR1L, MTPN, MUCL1, MVP, MYBPC3, MYH10, MYH16, MYH4, MYH6, MYH7, MYH9, MYL1, MYL3, MYL4, MYL6, MYL7, MYL9, MYLK3, MYO18A, MYO18B, MYO1C, MYOM1, MYOZ2, MYPN, NAA15, NAA40, NACA, NAP1L1, NAP1L4, NARS1, NASP, NCBP2, NDUFA2, NDUFA5, NDUFB10, NDUFS1, NDUFS5, NDUFV2, NEBL, NEK9, NEMF, NES, NEXN, NID1, NID2, NIPSNAP2, NMNAT1, NMT1, NNT, NOLC1, NOM1, NONO, NOP2, NOP56, NOP58, NOP9, NPM1, NPM3, NPPB, NSD2, NSRP1, NSUN2, NTPCR, NUCKS1, NUCLEOLIN, NUDT21, NUFIP2, NUMA1, NUMB, NUP107, NUP62, NXF1, OBSCN, OBSL1, OGDH, OLFML3, OPA1, OTUB1, OTUD4, P4HA1, P4HB, PA2G4, PABPC1, PABPC4, PAFAH1B3, PAICS, PALLD, PALM2AKAP2, PARP1, PAWR, PBXIP1, PCBP1, PCBP2, PCM1, PCMT1, PCYT2, PDAP1, PDCD5, PDCD6, PDGFA, PDHB, PDIA3, PDIA6, PDLIM1, PDLIM3, PDLIM5, PEBP1, PELP1, PFDN1, PFDN2, PFKL, PFKM, PFKP, PFN1, PFN2, PGAM1, PGK1, PHB1, PHB2, PHF6, PHGDH, PHPT1, PIN4, PIP, PIP4K2A, PJA2, PKM, PKN1, PKP2, PLEC, PLEKHA5, PLIN3, PLOD1, POLB, POLDIP3, POPDC1, POSTN, PPA1, PPFIBP1, PPIA, PPIB, PPIG, PPIL4, PPM1B, PPM1G, PPP1CA, PPP1CB, PPP1R12A, PPP1R12B, PPP1R13L, PPP2R1A, PPP2R2A, PRAF2, PRDX1, PRDX2, PRDX5, PRDX6, PRKACA, PRKAR1A, PRKAR2A, PRKCSH, PRKDC, PRKRA, PRMT5, PROB1, PRPF19, PRPF31, PRPF38B, PRPF40A, PRPF8, PRPS1, PRRC2C, PRSS23, PRSS35, PSIP1, PSMC1, PSMC2, PSMC3, PSMC5, PSMC6, PSMD13, PSMD3, PSMD4, PSMD6, PTBP1, PTMS, PTPN1, PTX3, PUF60, PURB, PXDN, PXN, PYGB, PYGM, PYM1, QKI, RAB10, RAB13, RAB14, RAB18, RAB1A, RAB1B, RAB21, RAB2A, RAB35, RAB3A, RAB4B, RAB5B, RAB5C, RAB6A, RAB7A, RAB8A, RABL6, RAC1, RACK1, RAI14, RALA, RALY, RAN, RANBP1, RANBP2, RAP1A, RAP1B, RARS1, RBBP4, RBM14, RBM20, RBM25, RBM39, RBMX, RBPMS, RBX1, RCN1, RCN2, RDX, RECQL5, RHOA, RHOC, RNF2, RNH1, RNPS1, RO60, RP9, RPA1, RPA3, RPF2, RPL10, RPL10A, RPL11, RPL12, RPL13, RPL13A, RPL14, RPL15, RPL18, RPL18A, RPL19, RPL21, RPL22, RPL22L1, RPL23, RPL23A, RPL24, RPL26, RPL26L1, RPL27, RPL27A, RPL28, RPL29, RPL3, RPL30, RPL31, RPL32, RPL34, RPL35, RPL35A, RPL36, RPL36A, RPL36AL, RPL37A, RPL38, RPL4, RPL5, RPL6, RPL7, RPL7A, RPL8, RPLP0, RPLP1, RPLP2, RPN1, RPS10, RPS11, RPS12, RPS13, RPS14, RPS15, RPS15A, RPS16, RPS18, RPS19, RPS2, RPS20, RPS21, RPS23, RPS24, RPS25, RPS26, RPS27, RPS27A, RPS27L, RPS28, RPS29, RPS3, RPS3A, RPS4X, RPS5, RPS6, RPS7, RPS8, RPS9, RPSA, RRAD, RRBP1, RRP8, RRS1, RSL1D1, RSRC2, RTCB, RTN4, RTRAF, RUFY2, RUVBL1, RUVBL2, S100A11, S100A13, S100A4, S100A6, S100A9, SAFB, SAFB2, SARNP, SARS1, SART1, SCN9A, SCYL1, SCYL2, SDC2, SDC4, SDHA, SEC31A, SEMA3A, SEMA3C, SEPTIN2, SEPTIN7, SEPTIN9, SERBP1, SERPINA1, SERPINC1, SERPINE1, SERPINH1, SET, SF1, SF3A3, SF3B1, SF3B2, SF3B3, SF3B5, SFPQ, SFRP1, SFXN1, SH3BGRL3, SH3GLB1, SKP1, SLC16A1, SLC20A2, SLC25A11, SLC25A3, SLC25A4, SLC25A5, SLC25A6, SLC2A1, SLC2A3, SLC3A2, SLC8A1, SLIT3, SMAP2, SMARCA1, SMARCA5, SMARCE1, SNRNP200, SNRNP27, SNRNP70, SNRPA1, SNRPD1, SNRPD2, SNRPD3, SNRPE, SNU13, SNW1, SNX18, SNX6, SORBS2, SPATS2L, SPCS2, SPIN1, SPON1, SPTAN1, SPTBN1, SQSTM1, SREK1, SRM, SRP14, SRP19, SRP54, SRP68, SRP72, SRP9, SRPK1, SRPX, SRRM1, SRRM2, SRSF1, SRSF11, SRSF2, SRSF3, SRSF4, SRSF7, SSB, SSRP1, ST3GAL1, STAT1, STAU1, STAU2, STIP1, STK38, STK38L, STMN1, STRN, STX18, SUB1, SUGP2, SUGT1, SULF2, SUPT16H, SVIL, SYAP1, SYNCRIP, SYNPO2L, TAB1, TAGLN, TARDBP, TCEA1, TCF25, TCOF1, TCP1, TES, TF, TFAM, TFPI, TFPI2, TFRC, TGFB2, TGFBI, TGM2, THBS1, THOC5, THRAP3, TIMP3, TINAGL1, TJP1, TKT, TLN1, TMA7, TMED10, TMEM109, TMEM263, TMOD1, TMOD2, TMPO, TMSB10, TMSB4X, TNC, TNKS, TNNC1, TNNI1, TNNI3, TNNT2, TOMM34, TOP1, TOP2B, TP53BP1, TP53INP2, TPD52L2, TPI1, TPM1, TPM2, TPP1, TPT1, TRA2A, TRA2B, TRH, TRIM21, TRIM26, TRIM28, TRIM55, TRIM56, TRIM63, TRPT1, TSC22D1, TTC1, TTN, TTR, TUBA1A, TUBA1B, TUBA1C, TUBB, TUBB2A, TUBB2B, TUBB4B, TUBB6, TUFM, TXN, TXNDC5, U2AF2, UACA, UBA1, UBE2O, UBTF, UGP2, UNC13C, UNC45B, UPF1, UPF3B, UQCRC1, UQCRC2, UQCRH, USO1, USP15, USP28, USP39, USP5, USP9X, UTRN, UXS1, VAC14, VARS1, VASP, VAT1, VCAN, VCL, VCP, VDAC1, VDAC2, VDAC3, VEGFA, VIM, VTA1, VTN, VWA1, WARS1, WDR1, XIRP1, XPO1, XPR1, XRCC5, XRCC6, YARS1, YBX1, YBX3, YKT6, YTHDF2, YWHAE, YWHAG, YWHAH, YWHAQ, YWHAZ, ZC2HC1A, ZC3H15, ZC3HAV1, ZFR, ZNF326, ZNF451, ZNF622, ZYX
Column: 44161_2023_219_MOESM3_ESM.xlsx-ALPK3-CoIP-PG_Genes

Genes (23): ALDOA, ALDOC, ATP2A2, CASQ2, CLDN6, GATA4, HK2, HMGA1, MYH6, MYH7B, MYL2, MYL7, MYOM1, MYOZ2, MYPN, NKX2-5, PLN, SYNE2, TNNC1, TNNI1, TNNI3, TNNT2, VCAM1
Column: 44161_2023_219_MOESM16_ESM.xlsx-Extendend_Data_Figure_6C-Extdended_Data_Figure_6C

Genes (36): ACTN1, ACTN2, CRYAB, CSRP3, FHL1, FHL2, FHL3, FHOD1, FLNC, JPH1, MYBPC3, MYH6, MYH7, MYH7B, MYL2, MYL3, MYL4, MYL7, MYLK3, MYOM1, MYOZ2, OBSL1, PKP2, PLN, RBM20, SLMAP, SYNPO2, SYNPO2L, TNNC1, TNNI1, TNNI3, TNNT2, TPM1, TPM2, TPM3, TTN
Column: 44161_2023_219_MOESM17_ESM.xlsx-Extended_Data_Figure_8-Extended_Data_Figure_8

Genes (37): ACTN1, ACTN2, CRYAB, CSRP3, FHL1, FHL2, FHL3, FHOD3, FLNC, JPH1, MYBPC3, MYH6, MYH7, MYH7B, MYL2, MYL3, MYL4, MYL7, MYLK3, MYOM1, MYOZ2, OBSCN, OBSL1, PKP2, PLN, RBM20, SLMAP, SYNPO2, SYNPO2L, TNNC1, TNNI1, TNNI3, TNNT2, TPM1, TPM2, TPM3, TTN
Column: 44161_2023_219_MOESM17_ESM.xlsx-Extended_Data_Figure_8-Unnamed_4

Paper: PMC11358020
